Paper: PMC9225674
Gene lists read by software from the paper's tables and supplementary files (Rummagene). Names were converted to human gene symbols, whatever the organism studied; row order is not kept.

Column: KONI_A_2088467_SM1375.docx-0-Gene
Caption: Supplemental Material  Click here for additional data file
Genes (7): CCL26, CXCL2, CXCL1, CCL2, CXCL5, GAPDH, CCL3
